Paper: PMC9551128
Gene lists read by software from the paper's tables and supplementary files (Rummagene). Names were converted to human gene symbols, whatever the organism studied; row order is not kept.

Column: JCLA-36-e24678-s002.docx-0-Prot-description
Caption: molecular weights did not match the specific band and identified candidate ICAT‐interacting peptides (Table **S1**)  Table S1  Click here for additional data file
Genes (40): PKP3 XRCC1 PARP1 EEF1A2 MCM5 CTNNB1 ACTA2 ALB XRCC5 NUP93 TUBA1B HSPA8 ATP5F1A LUC7L2 KRT1 CPT1A ATP2A2 KRT9 MYH9 LRRC14B CTNNA1 AXIN2 KRT5 RPS27A HSP90AA1 ACTB HSP90AB1 KRT13 MCM7 JUP KRT2 MYH4 KRT10 KRT18 DCD PKP2 MYH6 KRT8 IMMT COL1A2
